Paper: PMC12764805
Source: Rummagene, which extracts columns of genes from supplementary tables. Genes are given as human symbols even where the study used another organism, and not in the table's order.

Column: 41598_2025_Article_29171.nxml-Table_1-ID
Genes (6): DIO2, C4A, MAB21L3, C2, ACKR2, C3
